Paper: PMC12804125
Gene lists read by software from the paper's tables and supplementary files (Rummagene). Names were converted to human gene symbols, whatever the organism studied; row order is not kept.

Column: main.nxml-Table_2-Gene
Genes (9): CAT, GPX1, HMOX1, IL10, IL6, SLC2A2, SLC5A1, SOD1, TJP1
